Source: Rummagene, which extracts columns of genes from supplementary tables. Genes are given as human symbols even where the study used another organism, and not in the table's order.

Genes (9): TRIB3, DDR2, NUPR1, PHB1, ALDH1L2, INHBE, ATF3, DDIT3, UNC5B
Column: 41467_2021_24108_MOESM3_ESM.xlsx-Fig_3j-Unnamed_6; 41467_2021_24108_MOESM3_ESM.xlsx-Fig_4j-Unnamed_0

Genes (8): UNC5B, NUPR1, INHBE, ATF3, ALDH1L2, PHB1, TRIB3, DDIT3
Column: 41467_2021_24108_MOESM3_ESM.xlsx-Fig_3k-Unnamed_8

Genes (5): PRDX3, PRDX6, GPX1, PHB1, PRDX1
Column: 41467_2021_24108_MOESM3_ESM.xlsx-Fig_4a-Unnamed_3; 41467_2021_24108_MOESM3_ESM.xlsx-Fig_4b-Unnamed_6

Genes (58): GLI1, GDF15, MCM10, ASNS, ATF5, CCND2, UNC5B, VSTM2L, ANKRD6, INHBE, JDP2, ADORA1, DDR2, MYADM, ANKRD1, E2F8, NUPR1, HAND2, CDC14C, JUND, IRF7, SERPINE1, TRPM4, XRCC2, NFATC1, MYB, ATF3, PRDM1, ANXA5, ALPK2, DDIT3, AKAP12, BMAL1, ITPKA, MKI67, TRIB3, ITGB3, BAMBI, MISP, ZNF385A, PPARG, IRF1, ALDH1L2, B4GALT1, UNC13D, NGEF, GDPD5, ANGPTL4, DLL1, KCNMA1, HERPUD1, KLF4, WNT9A, BBC3, PHB1, CD24, IRF5, TSC22D3
Column: 41467_2021_24108_MOESM3_ESM.xlsx-Fig_S4j-gene_id

Genes (8): DDR2, TRIB3, PHB1, NUPR1, DDIT3, ALDH1L2, ATF3, UNC5B
Column: 41467_2021_24108_MOESM3_ESM.xlsx-Fig_S4k-Unnamed_0

Paper: PMC8211793
